Paper: PMC9127445
Source: Rummagene, which extracts columns of genes from supplementary tables. Genes are given as human symbols even where the study used another organism, and not in the table's order.

Column: DataSheet2.xlsx-Sheet4-Table_S4_Expression_level_pyroptosis-related_regulators_across_cancer_types
Caption: Click here for additional data file
Genes (13): CASP7 GSDMB CASP8 CASP4 CASP1 GSDME CASP3 GSDMD GZMA CASP5 GSDMC CASP6 GZMB
